Gene lists read by software from the paper's tables and supplementary files (Rummagene). Names were converted to human gene symbols, whatever the organism studied; row order is not kept.

Genes (125): POM121L2, HOXB7, H4C8, ASTN2, MFSD2B, ZKSCAN8, H2BC17, H2AC14, CELF4, ZKSCAN4, H2AC6, ZNF165, ZSCAN23, H2BC9, H2BC5, H3C10, ZNF184, BTN1A1, H1-1, H2AC17, H2AC12, STH, H4C2, PRSS16, H4C12, MAPT, BMAL1, H4C11, ANKK1, WDCP, SCGN, ZFP57, H2AC15, PLEKHM1, H1-5, LRRC37A, ZNF322, UBXN2A, H4C1, ZNF391, ARL17A, ELAVL2, GOSR2, H2BC14, BTN3A2, LIN28B, HLA-E, LRRC37A2, H4C9, ARHGAP27, TLR4, FKBP1B, BTN2A1, H3C1, TRIM38, OR2B2, HFE, H2BC3, BTN3A3, PFN4, H3C6, H4C6, ARL17B, H3C7, NKAPL, SLC17A2, HOXB2, SPATA32, ATAD2B, CNTNAP5, H3C2, HLA-G, H3C11, ZSCAN9, ZKSCAN3, ZSCAN12, H1-2, H2BC15, PRKCA, HACE1, H1-4, WNT3, H4C4, H2BC11, ABT1, PGBD1, GPX6, BTN2A2, H4C13, H2AC7, TRIM27, ZSCAN31, FNDC3A, H2AC11, TRIM39-RPP21, DRD2, ZSCAN16, H3C12, H3C4, H2BC13, NSF, H3C3, TMPRSS5, SPPL2C, SLC17A3, H2AC13, TTC12, H2AC16, HMGN4, RPP21, KANSL1, SLC17A1, H2AC4, BTN3A1, FAM228B, ACBD4, FMNL1, H2BC12, BTBD10, SLC17A4, H1-6, CRHR1, KLHL29, H3C8, H4C3
Column: 41467_2018_3242_MOESM33_ESM.xlsx-Supplementary_Data_29-Unnamed_1
Caption: Supplementary Data 29

Genes (73): ZSCAN26, TTC12, ELAVL2, PARD3B, CRHR1, ZKSCAN8, ZYX, ANKK1, ZSCAN16, WDCP, TMX2, ZDHHC5, GLIS3, ARHGAP27, CLUH, UGCG, UBXN2A, ARL17B, GRM8, ANKS1B, R3HCC1, SPATS2, KANSL1, KLHL29, MFSD2B, OR12D2, ZSCAN12, LRRC37A, BTAF1, MAPT, BTN3A2, YLPM1, TAFA4, NRXN1, H3C12, STH, BMAL1, TRIM31, PLEKHM1, PFDN1, DLST, NR4A3, SLC17A3, IPO11, ZSCAN9, SUDS3, BAIAP2, NCAM1, H2BC13, SLC17A1, MUC22, CTNND1, WNT3, ZNF165, PTCH1, H1-5, ZKSCAN4, EHMT2, NSF, LIN28B, AGBL2, HSPA1L, KCNJ3, H2BC15, SPPL2C, DRD2, CELF4, KIAA0319, APELA, CNTNAP5, PRKCA, ATAD2B, TAOK3
Column: 41467_2018_3242_MOESM49_ESM.xlsx-Supplementary_Data_45-Unnamed_1
Caption: Supplementary Data 45

Genes (39): DDB2, CELF1, ARHGAP1, NR1H3, FCF1, MYBPC3, CADM2, NEK9, MLH3, PGF, PTPRJ, FAM180B, AGBL2, NUP160, SLC39A13, ARFGAP2, MTCH2, ZC2HC1C, CSTPP1, FNBP4, MADD, NDUFS3, DENND1A, SPI1, PTPMT1, AREL1, YLPM1, C1QTNF4, ACYP1, PROX2, RAPSN, RPS6KL1, LTBP2, FNDC3A, EIF2B2, PSMC3, KBTBD4, DLST, ACP2
Column: 41467_2018_3242_MOESM30_ESM.xlsx-Supplementary_Data_26-Unnamed_1
Caption: Supplementary Data 26

Genes (98): EXD2, RPS6KL1, SPCS1, WBP1L, ZCCHC14, RPP21, ITIH1, EYS, CCDC71, CEP57, SEC23B, ZSCAN31, RABEPK, BAG6, VWA7, TMEM120B, CDH7, LRP4, ZNF646, EHMT2, OMG, BTN3A1, TMEM106B, RABGAP1L, ZSCAN12, PANK4, SLC17A3, EP300, BLTP1, GLYCTK, OR8H2, TRIM39-RPP21, KANSL1, RC3H1, GNL3, MAPT, FAM120AOS, NDUFS3, ARFGAP2, BAIAP2, RASSF1, DLGAP2, BSN, FAM228A, ZKSCAN8, SERPING1, NEK4, ARHGAP27, STH, SLC44A4, LAMB2, MST1R, TSBP1, TCF4, MMAB, ITSN2, SPPL2C, HSD3B7, NKAPL, PGBD1, ASCC3, FES, MST1, PRRC2A, MTMR2, OR2B2, DPYD, DNAH14, ITIH3, SPI1, ZKSCAN4, OR4C12, VARS1, NOTCH4, ITIH4, NUP160, GPANK1, BTN1A1, TNXB, H2BC13, CYP21A2, ANKK1, MICB, UBE3B, AGBL2, LRP8, PRSS53, GIN1, BTN2A1, HLA-G, DCC, CRHR1, MGA, MTCH2, KCTD10, CDHR4, OR12D3, STAB1
Column: 41467_2018_3242_MOESM52_ESM.xlsx-Supplementary_Data_48-Unnamed_4
Caption: which 29 overlapped with the 134 ExNS SNPs identified in item-level analyses (Supplementary Data **48**)  Supplementary Data 48

Genes (426): H2BC11, KCTD10, RBFOX1, MRM2, XPNPEP3, LINGO1, GPANK1, TNXB, DDB2, WBP2NL, TRIM15, FAM180B, MLH3, TRIM26, CLUH, SPPL2C, STX4, RBX1, ZNF646, ARHGAP27, EHMT2, MTCH2, CRYZ, CTF1, ZC3H7B, NDUFS3, SMDT1, HSPA1B, ZNF391, MEF2C, NCOA5, DDAH2, SMTNL1, DRD2, CELF1, YLPM1, ZSCAN9, PAFAH1B1, RPP21, CYP21A2, UBE3B, SCAPER, NCAM1, MOG, VRK2, HSPA1L, PLTP, TMEM161B, H2AC17, H2AC12, HSD3B7, CD40, MYH7B, SUDS3, SLC12A5, HLA-A, FBXL19, PSMC3, GRIK3, TYR, H2AC11, H2BC14, CCDC54, ELFN1, DESI1, NOL4, RAPSN, HFE, BCL7C, NUP160, H2BC12, BTN3A2, LTA, YPEL4, CCDC134, PRSS55, LST1, PELI1, ACBD4, RPS6KL1, PHF5A, FBXL17, ARL17B, FAM120AOS, PRKD1, HLA-DRB1, STX1B, LINGO2, BARD1, H4C3, ZBTB12, UNG, MED19, NCK1, HLA-E, MSRA, KBTBD4, NELFE, TMX2, MAGI1, SLC17A3, ZSCAN31, RNF40, ITCH, H2BC13, CSDC2, MEI1, CHADL, TMPRSS5, GSDMA, FMNL1, BEND4, TRIM31, NSF, PLCL2, GSDMB, TRPC4AP, H1-2, AGBL1, ZNF341, H1-6, POM121L2, RP1L1, MRPS14, ACTN1, HCN1, HOXB2, ZSCAN16, ASIP, MICB, SERPING1, TOB2, MPIG6B, C2, BAG6, H1-5, AGBL2, SKIC2, PROX2, TEF, MMAB, LRRC37A, CLIC1, VAMP3, TMEM106B, DDX39B, PTN, ACVR2A, SIM1, MCHR1, FKBPL, HLA-F, CELF4, SLC35H1, MAS1L, H2AC16, ARL17A, MSL2, C1QTNF4, CRB1, BBX, OR11A1, SLC39A13, NEK9, NOTCH4, CRHR1, ZNF184, VPS54, DLST, H2AC13, H3C6, RNF5, ATP6V1G2, DXO, ZDHHC5, EGFL8, ASCC3, CTNND1, MAP1LC3B, SETD1A, VWA7, PRRC2A, IGSF9B, SLC7A11, ATF6B, CLP1, PSORS1C1, PMM1, MICA, DGKI, ZFP57, LY6G5C, ZNF804A, PSMB7, STAG1, VSIG10, SLC30A9, SLC25A17, BTN2A2, ZPBP2, MBD5, PGF, APOM, DCAF4L1, ZSCAN12, H2AC15, ZKSCAN3, RCN1, PTPRJ, KLF11, FN1, SAPCD1, SPRING1, HLA-DQA2, AIF1, TAOK3, HLA-DQB1, WHR1, OTX1, MVK, SREBF2, L3MBTL2, PTCH1, GGT7, ORMDL3, BHLHE22, CYS1, GRM5, ANKRD45, GPSM3, PLEKHM1, ZKSCAN4, H2BC15, MYO1H, DENND1B, H4C9, FOXN4, AGO2, OR4B1, POU5F1, ARFGAP2, H3C11, TIMM10, SNU13, MYBPC3, MADD, PAX6, ACO2, CFAP119, SOX6, POLR3H, WNT3, H3C2, ACACB, HLA-C, C4A, SHOX2, DCAF5, HLA-DQB2, C6orf47, UGP2, SGCZ, SPATA32, ZCCHC14, KAT8, GALNT16, PRSS53, PRSS36, FNDC3A, NKAPL, NCOA6, FANCL, VARS1, FNBP4, MBNL2, RFC5, DNAJB7, TMEM33, OR2B2, SERPINC1, EXD2, LRRC37A2, H1-4, AREL1, TNF, KANSL1, SLC44A5, NCR3, RC3H1, EIF2B2, NEU1, CFB, FBXO21, LTBP2, GALNT10, CENPW, NAGA, DCC, HOXB7, PPT2, THRA, GABBR1, H4C12, SLC35G2, TP53INP2, PRSS16, BMAL1, SLC44A4, PDZD8, PGBD1, PRRT1, HSPA1A, PARK7, SEMA6D, LY6G6C, H4C13, FBXO31, NR1D1, TCF4, RSRC1, BTBD10, PIGU, PTPMT1, IPO9, MED24, PBX2, XRCC6, STH, LMTK1, AGER, GLIS3, PSMD3, HLA-G, GRM3, METTL16, CACYBP, H4C11, FBXL4, NOS1, TRIM38, ZNF165, MDH1, NYAP2, PPP2R3A, PEBP1, CSNK2B, PHF2, PCCB, SPI1, LY6G5B, PTK2, TRIM39-RPP21, ASXL3, TTC12, GFM1, DARS2, ARHGAP1, GRM8, H3C10, ABHD16A, EMX2, PXMP4, H3C12, ACYP1, MAD1L1, IL20RB, ACP2, TLR4, VKORC1, ZSCAN23, HLA-DRB5, FCF1, ITGAX, HLA-B, MAP1LC3A, GPX6, NEGR1, BAIAP2, SHISA4, FAM216A, RABGAP1L, WDPCP, NAV1, PRR14, LSM2, SNCA, CHRAC1, RANGAP1, BCKDK, H2AC6, ANKK1, H2BC17, ORC4, ZKSCAN8, ELAVL2, CSTPP1, VPS41, ZNF668, NEK6, LMOD1, DAZL, MSH5, FAM120A, MMRN1, GSS, HIVEP1, H2AC14, CCHCR1, GOSR2, TRIM27, OR2B6, ACSS2, CSF3, WSB2, EP300, ARPP21, SELENOH, ORAI3, DYNLRB1, CAMTA1, CYP7B1, C4B, NR1H3, ZC2HC1C, TRIM39, MAPT
Column: 41467_2018_3242_MOESM34_ESM.xlsx-Supplementary_Data_30-Unnamed_1
Caption: 908 genes through positional mapping, eQTL mapping and/or chromatin interactions (see Methods; Supplementary Data 18–**30**)  Supplementary Data 30

Genes (54): ZSCAN16, MAGI1, YLPM1, CSTPP1, BRI3, SPI1, H2AC6, ATG13, MYBPC3, ANKK1, DGKZ, SORCS3, ATXN2L, BAIAP2L1, SLC39A13, AKR7A2, NDUFS3, FNBP4, UQCC2, DTD1, ARHGAP1, AS3MT, C6orf15, MTX3, ZKSCAN8, AMBRA1, CADM2, ZNF165, NUP160, ADAM10, HARBI1, SULT1A1, DRD2, F2, AGBL2, DDR1, PTCH1, SPPL2C, GRM8, APOBR, DLST, C1QTNF4, MDK, PSMC3, TECPR1, AKAP10, LRP4, DENND1A, CKAP5, FHIT, SYN2, SGCD, H2BC15, OPRK1
Column: 41467_2018_3242_MOESM46_ESM.xlsx-Supplementary_Data_42-Unnamed_1
Caption: Supplementary Data 42

Genes (71): STX4, ZC3H7B, RERE, SLC45A1, ASPHD1, EXOC4, TRIM23, PPWD1, CADM2, PLEKHM1, NUP88, MAPT, DTD1, GNAI2, AKAP10, DRD2, TMEM106B, RABGAP1L, KCTD13, FOXP2, SOX5, LMTK1, EP300, SERINC4, SAMD5, NSD3, ZNF668, SPPL2C, KDM3A, LETM2, RGS17, RASSF1, PRSS53, TRPS1, VKORC1, DCC, CDH13, TRAPPC13, ZMYND10, STX1B, RANGAP1, NCAM1, CDH11, FIGN, STH, MSH5, ZNF646, BAIAP2, CNTN5, KANSL1, VAMP2, NOL4, CRHR1, ITGA2B, FAM120A, AP1G1, ANKS1B, HSD3B7, LRRC37A, SETD1A, FBXL19, KAT8, CHST1, TMEM107, PER1, GALNT10, CTC1, FAM120AOS, PRRC2A, CENPK, DAGLA
Column: 41467_2018_3242_MOESM45_ESM.xlsx-Supplementary_Data_41-Unnamed_1
Caption: Supplementary Data 41

Genes (109): TRAIP, NICN1, LGI4, SLC39A13, MAPT, ASTN2, NCOA5, ACVR1B, SPI1, OPCML, CSTPP1, SPMIP7, EP300, RNF123, FBXO31, PHF2, NHSL3, SEMA3F, CD40, S100PBP, CYRIB, NEGR1, TCTA, WNT3, FBXL17, TOB2, APEH, RANGAP1, FNDC5, MYO1H, TCF4, SORCS3, CENPK, PHF5A, FAM120A, ANKK1, RHOA, ZC3H7B, NSF, BAIAP2, PLEKHM1, PTK2, RBFOX1, TNRC6A, MYBPC3, GRM8, STH, PCLO, PM20D1, KANSL1, TEF, RAPSN, EYS, DAG1, MSRA, NYAP2, TMEM106B, MAP1LC3B, ARHGAP27, ATP10B, SHISA9, CELF4, MST1, PACSIN3, SP4, MON1A, EPHB1, CHADL, PIEZO1, ADAM9, SPPL2C, DLST, THADA, EXD2, GLIS3, L3MBTL2, POLR3H, ARL17B, MGAT4C, AGO2, ZNF248, BEND7, DRD2, PSMC3, BSN, EXOC4, IP6K1, BBX, WDR49, SOX6, ROBO2, CELF2, LAMB2, DCC, CAMKV, ITGA2B, RBM5, YLPM1, FXYD3, PURG, RABGAP1L, NTRK2, LRRC37A, CSDC2, TTC12, UBA7, MEI1, MPPED1, CRHR1
Column: 41467_2018_3242_MOESM41_ESM.xlsx-Supplementary_Data_37-Unnamed_1
Caption: Supplementary Data 37

Genes (117): IP6K1, FAM228A, UBA7, RHOA, CELF4, RC3H2, WDCP, ZBTB26, NTRK3, NFIC, SUDS3, LONRF2, ARL17B, DAG1, GINS2, PROX2, GRM8, CELF2, BSN, ZC3H7B, UGP2, YIF1A, KANSL1, HCN1, PACSIN3, SORCS3, RNF166, TARDBP, AP3B2, RPS6KA4, APEH, ERBB4, MTRFR, TTC12, KLHL29, CIMIP7, THADA, CKAP5, TRPS1, STK4, MON1A, NSF, ZNF507, LRRC37A, SHISA9, TRAIP, MASP2, SOX5, STRBP, MST1, NICN1, CPEB1, SETD1A, ITSN2, STARD9, CDHR4, CEP63, CCDC88B, EMB, ELP5, SPPL2C, NTRK2, PARD3B, ARHGAP27, F2, ATAD2B, PLEKHM1, RBFOX1, TMEFF2, DLST, UBOX5, DPY19L3, HS3ST5, ZNF408, NRXN1, ARHGAP1, CRHR1, LRP4, SOX6, ASTN2, TCF4, CSTPP1, TCTA, DCAF5, TNRC6A, EXD2, BBX, MFSD2B, RNF123, MAPT, OLR1, WNT3, VPS41, PURG, STH, IHO1, DRD2, BMPR2, YLPM1, ZBTB6, ROBO2, RABGAP1, CDAN1, PACS1, RABGAP1L, GPX1, CREB3L1, FASTKD5, MPHOSPH9, DCC, AMT, GBE1, UBXN2A, USP4, ARFGAP2, CLUH, FAM228B
Column: 41467_2018_3242_MOESM42_ESM.xlsx-Supplementary_Data_38-Unnamed_1
Caption: Supplementary Data 38

Genes (144): HSPA5, PBRM1, OR5B3, PLEKHM1, STIMATE-MUSTN1, DLST, CADM2, SPPL2C, ZKSCAN8, GNL3, ARL17B, ITPR3, LRRC37A, HSPA1A, BCKDK, LHFPL3, PAX6, SPI1, PIGU, PBX2, LSM2, PSEN2, RABEPK, NOTCH4, MSH5, TAOK2, RPS6KL1, WHR1, SLC17A3, INO80E, BTN3A2, DRD2, ANXA2, FAM222A, NT5DC2, MADD, DENND1A, CYP17A1, GRM8, AIF1, DDR1, MAP1LC3B, SLC44A4, MAPT, MYBPC3, NUP88, KIRREL3, TMEM161B, ALAS1, TAF5, SPCS1, ATF6B, PROX2, WNT3, PPP6C, NF1, ANKS1B, SNCA, GPSM3, SBF2, RANGAP1, SLC39A13, CSNK2B, BORCS7, GSS, NCOA6, HSPA1L, UBAP2L, MDGA2, STH, NSF, XPNPEP3, NT5C2, DPYD, KAT8, ITIH1, GPANK1, BAIAP2L1, CYP21A2, HLA-DQB2, CDH13, MAP1LC3A, NR4A3, CREB3L4, LY6G6C, PDCD11, H2AC6, BRI3, HLA-DRA, ENAH, FBXO38, AS3MT, EHMT2, ADARB2, CNNM2, RBFOX1, CDH2, TMEM219, NEK4, H2BC15, BAG6, CRHR1, MUSTN1, GLT8D1, ARHGAP27, KANSL1, MAGI1, CENPW, PRRC2A, DOC2A, YLPM1, PRSS16, BDNF, TNXB, GABRA2, DPH1, TLCD3B, STAB1, RASGRF2, ITGAL, VARS1, KDM3A, BTN2A1, STIMATE, FBXL19, ELAVL4, AREL1, VWA7, SFMBT1, C6orf15, EPHB1, ZNF804B, GALNT10, C1QBP, EML2, TSNARE1, ZMYND10, ZNF646, AGBL4, DDAH2, SLC30A2, CALHM1, OMG, MPIG6B
Column: 41467_2018_3242_MOESM43_ESM.xlsx-Supplementary_Data_39-Unnamed_1
Caption: Supplementary Data 39

Genes (274): IGSF9B, EMB, ATF6B, CSTPP1, SYT13, ZDHHC5, FBXL17, HSD3B7, SNU13, PSMC3, CD40, USP34, EP300, PAX6, PARD3B, AGBL1, MAGI1, SIM1, NYAP2, MAP1LC3A, CENPK, SERPING1, DTD1, TRIM31, TMEM106B, SORCS3, LINGO2, BAIAP2L1, TENM2, KIFC1, HLA-DRA, EMX2, RERE, ELAVL2, PTK2, RPS6KL1, GLT8D1, SUDS3, SOX6, SNCA, SPATS2, CDH13, RASSF1, PRRC2A, NOVA2, HP1BP3, WHR1, CREB3L1, TCF4, HDAC9, RBFOX1, KLF11, CSDC2, PLEKHM1, ZNF804B, HSPA1L, LRP4, YLPM1, C1QTNF4, CACNA1E, TAFA1, KANSL1, NEGR1, CFB, PROX2, BBX, L3MBTL2, NRXN1, CLUH, MSRA, CYS1, PACSIN3, BCKDK, DCC, CNTN5, MYBPC3, MED24, ZNF668, EIF4G3, OXR1, PAFAH1B1, ACVR2A, MADD, GALNT2, MMAB, NTRK2, ARPP21, UGP2, SEMA6D, SLC44A4, TMX2, AREL1, MVK, FBXO31, CRHR1, DPY19L3, KDM3A, MFSD2B, CYP21A2, RABEPK, CDH2, NUP160, FBXL19, TTC12, EHMT2, MAP1LC3B, KCTD10, SLC17A3, B3GLCT, SATB2, NCOA5, CHADL, ATAD2B, STX4, TNXB, ENAH, BAIAP2, ARHGAP27, NDST3, POU6F2, RANGAP1, STH, CADM2, DCAF5, DLST, CTU2, PIGU, MED19, ORC4, ADAM12, KIRREL3, ZC3H7B, VRK2, SELENOH, CDH9, PRKCA, PBRM1, MAPT, ZNF507, CSNK2B, POLR3H, PRSS16, MYO1H, BMAL1, AGO2, CKAP5, PPP6C, H2BC13, ICA1L, MSH5, BTG3, HFE, LIN28B, SOX5, PCCB, CTNND1, CARF, WDR12, NOL4, ASXL3, CELF1, CCDC134, THADA, WNT3, NBEAL1, PHF5A, BTN3A2, RABGAP1L, NCAM1, TOB2, VARS1, PHF2, FNBP4, GALNTL6, NSF, FAM120A, KAT8, TAOK3, ANKS1B, PCLO, SLC39A13, AS3MT, PIP4P2, GPATCH8, LSM2, GRM8, AIF1, GALNT16, ROBO2, KCNJ3, SKIC2, SHISA9, ZSCAN16, SLC30A9, MBD5, ARHGAP1, BRI3, MEI1, ZMYND10, FANCL, H2BC15, FHIT, PER1, GRM5, ME1, SETD1A, ARL17B, NOTCH4, HLA-DOA, LMTK1, H2AC6, BEND4, ZNF646, ERI3, CENPW, PTCH1, CAMTA1, UBOX5, ANKRD10, IPO11, NR4A3, IP6K1, PRSS53, HCN1, FBXL5, DLGAP2, DRD2, CELF2, CTF1, ARFGAP2, ZNF165, RNF166, PRSS12, CC2D2A, GPR37, ZCCHC14, NRP2, FAM120AOS, TOX3, CDH7, ITGA2B, DDR1, SGCZ, GALNT10, ARHGEF15, UBXN2A, ZNF800, CNTNAP2, ESRRG, VKORC1, GLIS3, AQR, AGBL2, STX1B, GTF2H4, TMEM161B, TRIM23, RAPSN, ANKK1, TEF, SPI1, EXD2, LRRC37A, VPS41, CTDP1, ZKSCAN8, ASCC3, H3C12, SPPL2C, CELF4, BAG6, TRPS1, UBE3B, NOS1
Column: 41467_2018_3242_MOESM50_ESM.xlsx-Supplementary_Data_46-Unnamed_1
Caption: × 10−6, of which 388 overlapped with genes implicated in SNP-based analyses (Supplementary Datas 33–**46**)  Supplementary Data 46

Genes (648): SLC30A9, IGSF9B, ASXL3, SLC8A3, CYB561D1, WHR1, ATP10B, FES, UBAP2L, CTU2, UBE3B, KCNJ3, BTN2A1, PAX6, FAM8A1, CNTNAP5, ZNF559-ZNF177, APEH, NF1, THADA, BAG6, PPFIA3, PRSS53, KIFC1, WDR12, MYO1H, OR5B3, HP1BP3, PRKCA, FNBP4, GPR37, FAM76B, KLF11, B3GLCT, NEK4, NDUFS3, SLC30A2, NDST3, CMKLR2, SORCS3, ARL3, LHFPL3, MPIG6B, SYT14, EHMT2, RAET1E, SCAI, LRP11, ARIH2, SYT16, TNXB, GINS2, GAPVD1, LGI4, POU6F2, KDM4A, TNRC6A, PTK2, SLC45A1, ZNF804B, C6orf15, NR1D1, CCDC71, FADS2, ELP4, SDCCAG8, LRPPRC, SYT13, HDAC9, PALM, PIGL, TCTA, PACSIN3, ATF6B, CNNM2, VRK2, NT5C2, DPY19L3, COA7, SPCS1, UBXN2A, BEND7, CNOT7, STH, PPWD1, FAM222A, TOX3, OPCML, LMTK1, CDH18, SPATS2, HS3ST5, DLGAP2, DCAF5, MGAT4C, CKAP5, ZNF420, FOXP1, TENM2, PLCH2, GABRA1, CENPK, MUSTN1, AGO2, H2BC5, YPEL3, BTAF1, ITSN2, LRRIQ3, LETM2, BSN, SLC44A4, SGCD, MAP1LC3B, P4HTM, TM6SF2, LSM2, PTPRF, MON1A, GRM5, SLC17A3, PARD3B, EIF4G3, FSHR, PSEN2, ZSWIM7, C1QTNF4, SNU13, AP1G1, PURG, ELAVL2, LRP4, TCF4, MYRF, CCDC17, RBM6, DRD2, TAFA1, RPS6KL1, AS3MT, MAPT, ARHGAP27, GCC1, CEP95, PPP6C, PSCA, SHISA9, USP35, MMS22L, ZBTB26, GKAP1, NSD3, BEND4, ZNF507, CNOT9, FBXL19, OMG, OPRK1, FIGN, STX4, ERI3, NOVA2, PRKD1, FANCE, MFSD2B, BMAL1, CCDC88B, FBXO38, GALNT2, UQCC2, MVK, MBD5, ITIH4, VARS1, ANKS1B, FHIT, HLA-DRA, KANSL1, PBRM1, FAM228A, SLC39A13, NPAS3, EXOC4, AGBL2, CYP17A1, KDM3A, GPX1, GRM8, TARDBP, SUGP1, YIF1A, ACVR1B, CSTPP1, NBEAL1, FAM228B, CARF, GPANK1, STARD9, RASGRF2, CDHR4, SIX3, F2, RABGAP1L, NFIC, RBFOX1, FXYD3, MTX3, HCN1, IPO11, RNF123, KLHL27, TNC, OR12D2, ZYX, GBE1, MUC22, TMEM106B, MSH5, EXD2, ITPR3, STIMATE-MUSTN1, FAM120A, TMX2, CNTN5, IP6K1, FAM120AOS, POLR3H, CABCOCO1, LRRC8E, APELA, PEPD, SPPL2C, SAMD5, SULT1A1, GAB2, SFXN2, CAMTA1, CYP21A2, WDR6, CREB3L1, MSANTD1, LPXN, MSRA, ATP11B, RABEPK, PDCD11, ASPHD1, STX1B, PTCH1, DENND1B, BRINP3, ZNF142, SFMBT1, GGT7, DDX5, CSF1R, DPH1, SGCZ, GLT8D1, INO80E, KLHL29, PLEKHM1, ALK, BBX, ITGA2B, MAGOH, L3MBTL2, CHADL, NUP153, BTG3, ZNF248, UBA7, SCAF11, STX17, H1-5, MPHOSPH9, PAM, ANXA2, AQR, DENND1A, MED27, DCC, CTNND1, WDCP, RPS6KA4, PRSS12, DLST, GNL3, TAOK2, METTL13, MTMR2, NUP88, CYSTM1, CUL9, CRHR1, MTRFR, AMBRA1, ZSCAN9, ITGAL, HLA-DQA2, HFE, ZFHX4, CYS1, LY6G6C, SNCA, GALNT16, HRC, FOXN2, MAD1L1, ATXN7L2, CELF1, BDNF, MMAB, AKR7A2, NRXN1, COQ8A, GPC6, C1QBP, CSNK2B, WBP1L, NT5DC2, GABRA2, WDR49, DGKB, PFDN1, ELP5, TECPR1, RABGAP1, VAMP2, SUFU, EML2, ZKSCAN4, ZNF408, EFS, SYT1, ENAH, UGP2, POU4F2, MASP2, SLC39A8, NTRK3, USF2, NEGR1, STIMATE, RGS17, FURIN, NOL4, SPATA33, HLA-DQB2, MPDZ, TMEFF2, KAT8, YARS1, SATB2, LINGO2, CYRIB, SKIC2, S100PBP, DPYD, HSPA1L, AGBL1, NYAP2, MPPED1, FADS1, VMP1, ADAM9, MEI1, APOBR, CAMKV, ORC4, ARPP21, ZKSCAN8, LAMB2, CACNA1E, SERINC4, CPEB1, H2AC6, LRP8, ADAM12, ZSCAN16, MED24, H3C12, BMPR2, ZNF646, CNTNAP2, TMEM178B, TMEM219, USP34, VKORC1, ADARB2, STK4, MAST2, SELENOH, PSMA5, MACIR, MSANTD4, CTF1, GTF2H4, ZSCAN12, CENPW, CEP63, ROBO2, SPI1, CZIB, ERBB4, RHOA, PBX2, ASCC3, DAG1, CIMIP7, HARBI1, LRRC37A, GPBP1L1, ANKK1, SUDS3, PAX4, CEP57, PIGU, ZCCHC14, TTC12, SLC17A1, PHF2, SETD1A, OR5B17, URI1, MYBPHL, CPSF6, PROX2, RORB, TAFA4, GPC5, FASTKD5, OXR1, PRKAR2A, DDR1, FBXO31, SPTY2D1, PIEZO1, ZBTB6, ATAD2B, FBXL17, PCCB, FANCL, CACYBP, CDH9, R3HCC1, SBF2, KIAA0319, TEF, GNAI2, MDK, NICN1, SPMIP7, PIP4P2, SLC25A20, ZNF559, SEMA6D, FBXL5, TMEM115, ALAS1, ICA1L, FKBPL, PRSS16, ANKRD10, UGCG, ITIH1, NOS1, MADD, CDH2, ATRN, TRPS1, MDGA2, USP19, EYS, LIN28B, AIF1, CD40, HSPA1A, SEC24D, CC2D2A, KIRREL3, KCTD13, SND1, RASSF1, DOC2A, ALCAM, BORCS7, SOX6, MYBPC3, CLUH, TRAPPC13, NCOR1, PARP8, CTDP1, CHST1, NSF, TOB2, WSCD2, ATXN2L, SGSM2, GSS, MAGI1, IHO1, RC3H2, PHF5A, TAF5, TMEM107, GALNT10, EMX2, CTC1, WNT3, RBM5, PRRC2A, PCLO, BAIAP2L1, ZFP91, ARFGAP2, UBOX5, PLCD4, GALNTL6, USP37, VPS41, OLR1, TAOK3, NTRK2, NCOA5, SEMA3F, MED19, RNF166, CDH11, PPARD, CDAN1, CDH13, MAU2, HLA-DOA, SP4, PSMC3, SYPL2, FSCN3, YLPM1, CCDC134, NOTCH4, MST1R, CFB, MAP1LC3A, ZSCAN26, SYN2, ARHGEF15, TRIM31, DAGLA, PAFAH1B1, GLP1R, TMEM161B, XPNPEP3, GLIS3, BAIAP2, SNX19, NTM, ZNF165, HSD3B7, ZDHHC5, ASTN2, ME1, H2BC13, NUP160, HSPA5, PER1, DGKZ, FNDC5, AP3B2, TRAIP, ACVR2A, SIM1, RASEF, ZMYND10, AMT, NCOA6, TLCD3B, AKAP10, BRI3, KCTD10, SERPING1, BCKDK, MST1, ADAM10, SOX5, PSORS1C1, NRP2, CELF2, EP300, ARL17B, ARHGAP1, ESRRG, RANGAP1, TSNARE1, LMO3, HGFAC, EPHB1, ZNF684, TMEM258, VIL1, YWHAZ, STAB1, PACS1, TRMT61A, CDH7, GPATCH8, LONRF2, ZNF668, ELAVL4, STRBP, ATG13, SORT1, AREL1, BTN3A2, GIN1, CSE1L, DTD1, CSDC2, NR4A3, TRIM8, PM20D1, NHSL3, CADM2, EMB, FOXP2, GPSM3, CELF4, CPT2, ZC3H7B, H2BC15, PNLIPRP1, ZNF800, LYRM9, AGBL4, CALHM1, NCAM1, RERE, CREB3L4, QRICH1, TRIM23, USP4, VWA7, RAPSN, ZBTB16, DDAH2, TLR9, ZRANB1
Column: 41467_2018_3242_MOESM37_ESM.xlsx-Supplementary_Data_33-Unnamed_1
Caption: × 10−6, of which 388 overlapped with genes implicated in SNP-based analyses (Supplementary Datas **33**)  Supplementary Data 33

Paper: PMC5834468 (part 1 of 2)
